Paper: PMC7032568
Source: Rummagene, which extracts columns of genes from supplementary tables. Genes are given as human symbols even where the study used another organism, and not in the table's order.

Column: LSA-2019-00547_TableS1.xlsx-190207_total_unique_peptides-Unnamed_2
Genes (1546): AAR2, AATF, ABCA1, ABCB6, ABCD3, ABCE1, ABCF1, ABCF2, ABI1, ACACA, ACADVL, ACIN1, ACLY, ACOT9, ACTB, ACTL6A, ACTN4, ACTR1A, ACTR2, ACTR3, ADAR, AFF4, AFG2A, AFG2B, AFG3L2, AGO2, AHCY, AHNAK, AIFM1, AIMP1, AIMP2, AKAP8, AKAP8L, ALB, ALDH18A1, ALDH1B1, ALDH7A1, ALDOA, ALPL, ALYREF, ANAPC1, ANAPC2, ANAPC4, ANAPC5, ANAPC7, ANKHD1, ANKRD28, ANKRD52, ANLN, ANP32A, ANP32B, ANP32E, ANXA1, ANXA11, ANXA2, ANXA3, ANXA4, ANXA5, ANXA6, ANXA7, AP1G1, AP2A1, AP2B1, AP2M1, AP3B1, AP3D1, AP3M1, AP3S1, APEX1, API5, AQR, ARCN1, ARF1, ARF4, ARG1, ARHGEF2, ARID1A, ARID1B, ARID2, ARL6IP4, ARMCX3, ARPC2, ARPC4, ASCC2, ASCC3, ASPH, ASPM, ASS1, ATAD3A, ATP1A1, ATP1B3, ATP5F1A, ATP5F1B, ATP5F1C, ATP5PB, ATP5PO, ATP6V1A, ATP6V1B2, ATP6V1E1, ATR, ATXN10, ATXN2, ATXN2L, AUP1, AURKA, AVEN, AZGP1, B2M, BAG2, BAG3, BAIAP2, BAIAP2L1, BANF1, BASP1, BAZ1A, BAZ1B, BCAP31, BCAS2, BCLAF1, BLMH, BMS1, BOP1, BRD4, BRI3BP, BRIX1, BSG, BTF3, BUB3, BYSL, BZW1, BZW2, C1QBP, C2CD5, C8orf33, CACYBP, CAD, CALD1, CALM1, CALR, CALU, CAMK2D, CAND1, CANX, CAPN1, CAPRIN1, CAPZA1, CAPZA2, CAPZB, CARM1, CARS1, CASC3, CASP14, CAT, CAVIN1, CBX3, CC2D1A, CCAR1, CCAR2, CCDC124, CCDC47, CCDC6, CCNA2, CCNB1, CCNH, CCNK, CCT2, CCT3, CCT4, CCT5, CCT6A, CCT7, CCT8, CD2AP, CD2BP2, CDC123, CDC16, CDC20, CDC23, CDC27, CDC37, CDC42, CDC42BPB, CDC5L, CDC6, CDC73, CDH2, CDK1, CDK5RAP3, CDK7, CDKN2A, CDKN2AIP, CEBPZ, CEP170, CEP55, CEP97, CFAP20, CFL1, CHCHD3, CHD4, CHLSN, CHTF18, CHTOP, CIRBP, CKAP2, CKAP4, CKAP5, CKB, CLASP1, CLASP2, CLIC1, CLNS1A, CLPB, CLPX, CLTC, CLU, CMSS1, CMTR1, CNN2, CNOT1, CNOT10, CNOT11, CNOT2, CNOT7, CNOT9, COL12A1, COL1A1, COL8A1, COLGALT1, COPA, COPB1, COPB2, COPE, COPG1, COPZ1, CORO1C, COX5A, CPNE1, CPNE3, CPS1, CPSF1, CPSF2, CPSF6, CPSF7, CPT1A, CRKL, CS, CSDE1, CSE1L, CSNK1A1, CSNK2A1, CSNK2A2, CSNK2B, CSRP2, CSTF2, CSTF3, CTNNA1, CTNNB1, CTNNBL1, CTNND1, CTPS1, CTPS2, CTR9, CTSD, CTTN, CUL1, CUL2, CUL3, CUL4A, CUTC, CYC1, CYCS, CYFIP1, DAP3, DARS1, DARS2, DBT, DCAF1, DCD, DCTN1, DCTN2, DCTPP1, DDB1, DDOST, DDRGK1, DDX1, DDX11, DDX17, DDX18, DDX20, DDX21, DDX23, DDX24, DDX27, DDX39B, DDX3X, DDX42, DDX46, DDX47, DDX49, DDX5, DDX50, DDX52, DDX54, DDX55, DDX56, DDX6, DECR1, DEK, DENND5B, DHCR24, DHX15, DHX16, DHX29, DHX30, DHX36, DHX37, DHX38, DHX57, DHX9, DIAPH3, DIDO1, DIMT1, DIP2B, DIS3, DKC1, DLG5, DNAAF10, DNAJA1, DNAJA2, DNAJA3, DNAJB1, DNAJB11, DNAJB4, DNAJB6, DNAJC10, DNAJC13, DNAJC2, DNAJC21, DNAJC7, DNAJC9, DNM2, DNMT1, DNPEP, DOCK7, DPM1, DRG1, DSC1, DSG1, DSP, DUSP12, DUT, DYNC1H1, DYNC1I2, DYNC1LI1, DYNC1LI2, DYNLL1, DYNLRB1, EAPP, EBNA1BP2, ECH1, ECI2, ECPAS, ECT2, EDC3, EDC4, EDF1, EEF1A1, EEF1B2, EEF1D, EEF1E1, EEF1G, EEF2, EFTUD2, EIF1AX, EIF1B, EIF2A, EIF2AK2, EIF2AK4, EIF2B1, EIF2B2, EIF2B4, EIF2B5, EIF2D, EIF2S1, EIF2S2, EIF2S3, EIF3A, EIF3B, EIF3C, EIF3D, EIF3E, EIF3F, EIF3G, EIF3H, EIF3I, EIF3J, EIF3K, EIF3L, EIF3M, EIF4A1, EIF4A3, EIF4B, EIF4E, EIF4G1, EIF4G2, EIF4G3, EIF4H, EIF5, EIF5A, EIF5B, EIF6, ELAVL1, ELMO2, ELOA, ELOB, ELOC, ELP1, ELP2, ELP3, EMC1, EMC10, EMC2, EMC3, EMC4, EMC7, EMC8, EMD, EMG1, ENAH, ENO1, ENY2, EPPK1, EPRS1, ERAL1, ERBIN, ERC1, ERCC2, ERCC3, ERGIC1, ERH, ERLIN1, ERP29, ESF1, ESPL1, ESYT1, ESYT2, ETF1, EWSR1, EXOC1, EXOC2, EXOC3, EXOC4, EXOC5, EXOC6, EXOC6B, EXOC7, EXOSC1, EXOSC10, EXOSC2, EXOSC3, EXOSC4, EXOSC5, EXOSC6, EXOSC7, EXOSC8, EXOSC9, EZR, FAF2, FAM120A, FANCI, FAR1, FARSA, FARSB, FASN, FAU, FBL, FBXO21, FBXO22, FBXO3, FEN1, FHL2, FHL3, FIP1L1, FKBP3, FKBP4, FKBP8, FLG2, FLII, FLNA, FMR1, FNDC3A, FNDC3B, FNTA, FOCAD, FRG1, FSCN1, FSD1, FTSJ3, FUBP1, FUS, FXR1, FXR2, G3BP1, G3BP2, G6PD, GALNT2, GANAB, GAPDH, GAR1, GART, GATAD2A, GCN1, GDA, GDI2, GEMIN4, GEMIN5, GFPT1, GHITM, GIGYF2, GLG1, GLUD1, GMDS, GNAI3, GNL3, GNL3L, GOLGA4, GPATCH4, GPATCH8, GPI, GPKOW, GPN1, GPX8, GRWD1, GSK3B, GSR, GSTM3, GSTP1, GTF2E1, GTF2E2, GTF2F1, GTF2F2, GTF2H1, GTF2H4, GTF2I, GTF3C4, GTF3C5, GTPBP1, GTPBP10, GTPBP4, GTPBP6, H1-10, H1-2, H1-5, H2AC7, H3-4, H4C1, HACD3, HADHA, HADHB, HAGH, HARS1, HAUS5, HAUS8, HAX1, HBS1L, HCFC1, HDAC10, HDAC2, HDAC6, HDGF, HDGFL2, HDLBP, HEATR1, HECTD1, HELZ, HERC2, HK2, HLA-A, HLTF, HNRNPA0, HNRNPA1, HNRNPA2B1, HNRNPA3, HNRNPAB, HNRNPC, HNRNPD, HNRNPDL, HNRNPF, HNRNPH1, HNRNPH3, HNRNPK, HNRNPL, HNRNPLL, HNRNPM, HNRNPR, HNRNPU, HNRNPUL1, HNRNPUL2, HPRT1, HPS6, HRNR, HSD17B10, HSD17B4, HSP90AA1, HSP90AB1, HSP90B1, HSPA14, HSPA1A, HSPA4, HSPA4L, HSPA5, HSPA8, HSPA9, HSPB1, HSPD1, HSPE1, HSPH1, HTATSF1, HUWE1, IARS1, IDE, IFRD2, IGF2BP1, IGF2BP3, IGF2R, IGHMBP2, IKBIP, IKBKG, ILF2, ILF3, ILK, IMMT, IMP4, IMPDH1, IMPDH2, INTS11, INTS3, INTS4, IPO5, IPO7, IQGAP1, IQGAP3, ISOC1, ISOC2, JMJD6, JUP, KANK2, KARS1, KDM1A, KHDRBS1, KHSRP, KIF11, KIF14, KIF21A, KIF23, KIF2A, KIF2C, KIF4A, KIF5B, KIFC1, KLHL13, KNOP1, KPNA1, KPNA2, KPNA4, KPNA6, KPNB1, KRI1, KRR1, KRT2, KTN1, LACTB, LANCL1, LARP1, LARP4, LARP4B, LARS1, LCN1, LDHA, LDHB, LEMD2, LGALS3BP, LIG3, LIN7C, LMNA, LMNB1, LMNB2, LONRF2, LRPPRC, LRRC47, LRRC59, LSG1, LSM14A, LSM2, LTF, LTN1, LTV1, LUC7L2, LUC7L3, LUZP1, LYAR, MACROH2A1, MAD2L1, MADD, MAGEB2, MAGED2, MAIP1, MAP1B, MAP1S, MAP4, MAP7, MAP7D1, MAPRE1, MARCKS, MARK2, MARK3, MAT2A, MAT2B, MATR3, MBD3, MCAT, MCCC2, MCM2, MCM3, MCM4, MCM5, MCM6, MCM7, MDH1, MDH2, MDN1, MED1, MED12, MED23, MEN1, METAP2, MGST3, MICAL3, MIF, MISP, MKI67, MKLN1, MLLT1, MMS19, MNAT1, MOCOS, MOGS, MORC2, MORF4L2, MOV10, MPHOSPH10, MPHOSPH6, MRE11, MRM3, MRPL11, MRPL37, MRPS22, MRPS23, MRPS27, MRPS31, MRPS34, MRPS9, MRTO4, MSH2, MSH6, MTA1, MTA2, MTAP, MTCL1, MTDH, MTHFD1, MTHFD1L, MTHFD2, MTOR, MTPAP, MTREX, MYBBP1A, MYCBP2, MYH9, MYL12A, MYL6, MYO1B, MYO1C, MYO1E, MYO5A, MYO9B, MYOF, NACA, NAP1L1, NAP1L4, NAT10, NAXE, NCAPD2, NCAPD3, NCAPG, NCAPG2, NCAPH, NCAPH2, NCBP1, NCDN, NCKAP1, NCLN, NDE1, NDUFA13, NDUFA8, NDUFA9, NDUFAF4, NDUFS2, NDUFS3, NDUFS7, NEDD1, NEDD8, NELFA, NELFB, NELFCD, NELFE, NEMF, NF1, NFKB2, NGDN, NHP2, NIFK, NMD3, NME2, NMT1, NOB1, NOC2L, NOC3L, NOC4L, NOL6, NOL9, NOLC1, NOMO1, NONO, NOP16, NOP2, NOP56, NOP58, NOP9, NOSIP, NPM1, NSMCE1, NSMCE3, NSUN5, NT5DC2, NUCLEOLIN, NUDC, NUDCD1, NUDT21, NUFIP2, NUMA1, NUP107, NUP133, NUP155, NUP160, NUP188, NUP205, NUP37, NUP43, NUP85, NUP88, NUP93, NUP98, NXF1, OGT, OPA1, ORC2, ORC3, OSBPL8, OSGEP, P3H3, P4HA1, P4HB, PA2G4, PABPC1, PABPC4, PACSIN3, PAF1, PAFAH1B1, PAICS, PAIP1, PAIP2, PAK1IP1, PAK4, PALLD, PAPOLG, PARK7, PARN, PARP1, PARP14, PARP2, PARVB, PCBP1, PCBP2, PCID2, PCMT1, PCMTD1, PCMTD2, PCNA, PDAP1, PDCD11, PDCD4, PDCD5, PDCD6, PDIA3, PDIA6, PDLIM7, PDS5A, PDS5B, PEBP1, PEG10, PELO, PELP1, PES1, PFDN2, PFDN4, PFDN5, PFDN6, PFKM, PFKP, PFN1, PGAM1, PGAM5, PGK1, PHB1, PHB2, PHF5A, PHGDH, PHIP, PIH1D1, PIK3R4, PIP, PKM, PKP1, PKP3, PLCB3, PLEC, PLK1, PLOD1, PLOD3, PLRG1, PLS3, PMPCA, PNKP, PNN, PNO1, PNPT1, POLA1, POLA2, POLD1, POLDIP2, POLDIP3, POLE, POLR1A, POLR1B, POLR1C, POLR1E, POLR1G, POLR2A, POLR2B, POLR2C, POLR2E, POLR2G, POLR2H, POLRMT, POP1, PPA1, PPA2, PPAN, PPIA, PPIB, PPM1G, PPP1CA, PPP1R10, PPP1R12A, PPP2CB, PPP2R1A, PPP2R2A, PPP2R5E, PPP4R1, PPP6C, PPP6R1, PPP6R2, PPP6R3, PQBP1, PRC1, PRDX1, PRDX2, PRDX3, PRDX4, PRDX5, PRDX6, PRIM2, PRKACA, PRKAR1A, PRKCSH, PRKDC, PRKRA, PRMT1, PRMT5, PRORP, PRP4K, PRPF19, PRPF3, PRPF31, PRPF4, PRPF40A, PRPF6, PRPF8, PRPS1, PRRC2A, PRRC2C, PRSS1, PSAT1, PSIP1, PSMA1, PSMA2, PSMA3, PSMA4, PSMA5, PSMA6, PSMA7, PSMB1, PSMB2, PSMB3, PSMB5, PSMB6, PSMC1, PSMC2, PSMC3, PSMC4, PSMC5, PSMC6, PSMD1, PSMD11, PSMD13, PSMD2, PSMD3, PSMD5, PSMD8, PSME1, PSME2, PSME3, PSPC1, PTBP1, PTGR1, PTRH2, PUF60, PURA, PURB, PWP1, PYCR1, PYCR2, RAB1A, RACGAP1, RACK1, RAD21, RAD23B, RAD50, RAE1, RALY, RAN, RANBP2, RANGAP1, RAP1A, RARS1, RAVER1, RBBP4, RBM10, RBM14, RBM15, RBM17, RBM19, RBM25, RBM26, RBM27, RBM28, RBM3, RBM34, RBM39, RBM4, RBMX, RCC1, RCC2, RCN2, RCOR1, RECQL, RELA, RER1, RFC1, RFC2, RFC3, RFC4, RFC5, RIOK1, RIOX1, RNF20, RNF40, RNPS1, RPA1, RPA2, RPAP3, RPF2, RPIA, RPL10, RPL10A, RPL11, RPL12, RPL13, RPL13A, RPL14, RPL15, RPL17, RPL18, RPL18A, RPL19, RPL21, RPL22, RPL22L1, RPL23, RPL23A, RPL24, RPL26, RPL27, RPL27A, RPL28, RPL29, RPL3, RPL30, RPL31, RPL32, RPL34, RPL35, RPL35A, RPL36, RPL36A, RPL37A, RPL38, RPL4, RPL5, RPL6, RPL7, RPL7A, RPL8, RPL9, RPLP0, RPLP2, RPN1, RPN2, RPP14, RPP30, RPP38, RPS10, RPS11, RPS12, RPS13, RPS14, RPS15, RPS15A, RPS16, RPS17, RPS18, RPS19, RPS2, RPS20, RPS21, RPS23, RPS24, RPS25, RPS26, RPS27, RPS27A, RPS28, RPS3, RPS3A, RPS4X, RPS5, RPS6, RPS7, RPS8, RPS9, RPSA, RRBP1, RRM1, RRM2, RRP12, RRP1B, RRP8, RRS1, RSL1D1, RSU1, RTCB, RTF1, RTN4, RTRAF, RUVBL1, RUVBL2, S100A10, S100A11, S100A4, S100A6, S100A8, S100A9, SACK1D, SAFB, SAMHD1, SAP18, SARNP, SART1, SART3, SBDS, SBNO1, SCAF11, SCCPDH, SDAD1, SDF2L1, SEC11A, SEC16A, SEC23A, SEC31A, SEC61A1, SEC61B, SEC63, SEH1L, SERBP1, SERPINB12, SERPINB3, SERPINH1, SET, SF1, SF3A1, SF3A2, SF3A3, SF3B1, SF3B2, SF3B3, SF3B4, SF3B5, SF3B6, SFPQ, SGPL1, SH3GL1, SHCBP1, SHMT2, SHOC2, SIAH1, SIRT5, SKIC2, SKIC3, SKIC8, SKP1, SLAIN2, SLC16A3, SLC1A5, SLC25A1, SLC25A11, SLC25A13, SLC25A17, SLC25A22, SLC25A3, SLC25A5, SLC3A2, SLC7A5, SLIRP, SMARCA4, SMARCA5, SMARCC1, SMARCC2, SMARCD1, SMARCE1, SMC1A, SMC2, SMC3, SMC4, SMC6, SMCHD1, SMG1, SMG8, SMG9, SMN1, SMU1, SND1, SNRNP200, SNRNP40, SNRNP70, SNRPA, SNRPA1, SNRPB2, SNRPD1, SNRPD2, SNRPD3, SNRPE, SNRPF, SNRPN, SNU13, SNW1, SNX4, SNX9, SOAT1, SPAG5, SPATS2, SPATS2L, SPC24, SPR, SPTAN1, SPTBN1, SPTY2D1, SQSTM1, SRI, SRP14, SRP19, SRP54, SRP68, SRP72, SRP9, SRPK1, SRPK2, SRPRA, SRPRB, SRRM1, SRRM2, SRRT, SRSF1, SRSF10, SRSF11, SRSF2, SRSF3, SRSF5, SRSF6, SRSF7, SRSF9, SSB, SSBP1, SSR1, SSR4, SSRP1, ST13, STAG2, STAT1, STAU1, STAU2, STIP1, STMN1, STOM, STOML2, STRAP, STUB1, SUB1, SUMO2, SUPT16H, SUPV3L1, SURF4, SYMPK, SYNCRIP, TAGLN2, TALDO1, TAMM41, TANC1, TANGO6, TARBP1, TARDBP, TARS1, TBL2, TBL3, TCAF1, TCERG1, TCF25, TCOF1, TCP1, TDRD3, TECR, TEX10, TFB1M, TFRC, THEM6, THOC1, THOC2, THOC6, THRAP3, TIMM13, TIMM50, TJP1, TK1, TKT, TLN1, TMCO1, TMEM126A, TMEM214, TMEM33, TMEM43, TMPO, TNPO1, TOE1, TOP1, TOP2A, TOP2B, TOR1AIP1, TP53RK, TPI1, TPM2, TPM4, TPP2, TPR, TPX2, TRA2B, TRAM1, TRIM25, TRIM26, TRIM28, TRIM3, TRIM32, TRIM56, TRIO, TRIP12, TRIP4, TRMT1, TRMT10C, TRMT112, TRMT1L, TRMT6, TRMT61A, TRRAP, TSG101, TSLIG3A, TSLIG3B, TSR1, TTC21B, TUBA4A, TUBB, TUBG1, TUBGCP2, TUBGCP3, TUBGCP4, TUFM, TWF1, TXLNA, TXLNG, TXN, TXNDC5, U2AF1, U2AF2, U2SURP, UBA1, UBAP2, UBAP2L, UBE2I, UBE2N, UBR4, UBR5, UBTF, UCHL5, UFL1, UNC45A, UPF1, UPF2, UPF3B, UQCR10, UQCRC2, USP10, USP11, USP34, USP39, USP7, USP9X, UTP18, UTP20, UTP25, UTP3, UXT, VAPA, VAPB, VARS1, VASP, VCL, VCP, VDAC1, VDAC2, VDAC3, VIM, VPS18, VPS26A, VPS29, VPS33A, VPS33B, VPS35, VPS37B, VPS50, VPS51, VPS52, VPS53, VRK1, WAPL, WASF1, WASF2, WASHC4, WASHC5, WBP11, WDHD1, WDR1, WDR11, WDR12, WDR18, WDR3, WDR36, WDR5, WDR6, WDR62, WDR75, WDR77, WDR82, WRNIP1, WTAP, XAB2, XPO1, XRCC1, XRCC5, XRCC6, XRN1, XRN2, YARS1, YARS2, YBX1, YME1L1, YTHDC2, YTHDF1, YTHDF2, YTHDF3, YWHAB, YWHAE, YWHAZ, ZC3H14, ZC3H15, ZC3H18, ZC3H4, ZC3HAV1, ZCCHC8, ZFC3H1, ZFR, ZNF207, ZNF233, ZNF326, ZNF598, ZNF622, ZNHIT2, ZRANB2, ZYX

Column: LSA-2019-00547_TableS1.xlsx-190328_total_unique_peptides-Unnamed_2
Genes (1835): AAMP, AAR2, AATF, ABCB10, ABCD3, ABCE1, ABCF1, ABCF2, ABI1, ACACA, ACAT2, ACBD3, ACIN1, ACLY, ACO2, ACOT9, ACSL3, ACTB, ACTL6A, ACTN4, ACTR1A, ACTR2, ACTR3, ADAM9, ADAR, ADSS2, AFAP1, AFG2A, AFG2B, AFG3L2, AGK, AGO2, AGPS, AHCY, AHNAK, AHSA1, AIFM1, AIMP1, AIMP2, AKAP13, AKAP8, AKAP8L, ALB, ALDH16A1, ALDH18A1, ALDH3A2, ALDH7A1, ALDOA, ALPL, ALYREF, AMBRA1, AMER1, ANAPC1, ANAPC2, ANAPC4, ANAPC5, ANAPC7, ANKHD1, ANKLE2, ANKRD17, ANKRD28, ANKRD52, ANKZF1, ANLN, ANP32A, ANP32B, ANP32E, ANXA1, ANXA11, ANXA2, ANXA3, ANXA4, ANXA5, ANXA6, ANXA7, AP2A1, AP2A2, AP2B1, AP2M1, AP3B1, AP3D1, AP3M1, AP3S1, APC, APEH, APEX1, API5, AQR, ARCN1, ARF1, ARF4, ARGLU1, ARHGAP35, ARHGEF2, ARHGEF7, ARL6IP4, ARMCX3, ARPC1B, ARPC2, ARPC3, ARPC4, ASCC1, ASCC2, ASCC3, ASDURF, ASH2L, ASNS, ASPH, ASPM, ASS1, ATAD3A, ATP1A1, ATP1B3, ATP2A2, ATP5F1A, ATP5F1B, ATP5F1C, ATP5MF, ATP5MK, ATP5PO, ATP6V1A, ATP6V1B2, ATR, ATXN10, ATXN2, ATXN2L, AURKA, AVEN, BAG2, BAG3, BAIAP2, BAIAP2L1, BASP1, BAZ1A, BCAP31, BCAS2, BCCIP, BCKDK, BCLAF1, BHLHE22, BMS1, BOP1, BRI3BP, BRIX1, BSG, BTF3, BUB1B, BUB3, BUD23, BYSL, BZW1, BZW2, C11orf98, C17orf75, C1QBP, C2CD5, C8orf33, CACYBP, CAD, CALD1, CALR, CALU, CAMK2D, CAMSAP2, CAND1, CANX, CAP1, CAPN1, CAPN2, CAPNS2, CAPRIN1, CAPZA1, CAPZA2, CAPZB, CARM1, CARS1, CAVIN1, CBX3, CC2D1A, CCAR1, CCAR2, CCDC124, CCDC47, CCDC6, CCNB1, CCNK, CCT2, CCT3, CCT4, CCT5, CCT6A, CCT7, CCT8, CD2AP, CD2BP2, CD44, CDC123, CDC16, CDC20, CDC23, CDC27, CDC37, CDC42, CDC42BPA, CDC42BPB, CDC42EP1, CDC5L, CDC73, CDH2, CDK1, CDK11A, CDK5RAP3, CDK7, CDKAL1, CDKN2A, CDKN2AIP, CEMIP2, CENPE, CENPF, CEP128, CEP170, CEP290, CEP55, CEP78, CEP97, CFAP20, CFL1, CHAF1B, CHD1, CHD4, CHERP, CHLSN, CHMP4B, CHRAC1, CHTF18, CIAO2B, CIRBP, CKAP2, CKAP4, CKAP5, CKB, CLASP1, CLASP2, CLIC1, CLINT1, CLNS1A, CLPB, CLPTM1L, CLPX, CLSPN, CLTC, CLU, CLUH, CMAS, CMSS1, CMTR1, CNN2, CNOT1, CNOT10, CNOT11, CNOT12, CNOT2, CNOT3, CNOT7, CNOT9, COL12A1, COL1A1, COL5A1, COLGALT1, COPA, COPB1, COPB2, COPE, COPG1, COPG2, COPS6, COPZ1, CORO1C, CPNE1, CPNE2, CPNE3, CPNE8, CPS1, CPSF1, CPSF6, CPSF7, CPT1A, CREBBP, CRKL, CRNKL1, CRYZ, CS, CSDE1, CSE1L, CSNK1A1, CSNK1D, CSNK2A1, CSNK2A2, CSNK2B, CSTF2, CSTF3, CTNNA1, CTNNB1, CTNNBL1, CTNND1, CTPS1, CTPS2, CTR9, CTTN, CUL1, CUL2, CUL3, CUL4A, CUTC, CYC1, CYCS, CYFIP1, DAP3, DARS1, DARS2, DBNL, DBT, DCAF1, DCP1A, DCTN1, DCTN2, DDB1, DDOST, DDRGK1, DDX1, DDX11, DDX17, DDX18, DDX20, DDX21, DDX23, DDX24, DDX27, DDX31, DDX39A, DDX3X, DDX41, DDX42, DDX46, DDX47, DDX49, DDX5, DDX50, DDX52, DDX54, DDX55, DDX56, DDX6, DECR1, DEK, DERA, DHCR24, DHCR7, DHX15, DHX16, DHX29, DHX30, DHX34, DHX36, DHX37, DHX38, DHX40, DHX57, DHX8, DHX9, DIAPH3, DICER1, DIDO1, DIMT1, DIP2B, DIS3, DKC1, DLD, DLG5, DNAAF10, DNAJA1, DNAJA2, DNAJA3, DNAJB1, DNAJB11, DNAJB12, DNAJB4, DNAJC1, DNAJC10, DNAJC13, DNAJC16, DNAJC2, DNAJC21, DNAJC7, DNAJC9, DNM2, DNMT1, DNPEP, DOCK1, DOCK5, DOCK7, DOCK9, DPM1, DPY30, DPYSL2, DRG1, DROSHA, DSG1, DSP, DUSP12, DUT, DYNC1H1, DYNC1I2, DYNC1LI1, DYNC1LI2, DYNLL1, DYNLRB1, DYNLT1, EAPP, EBNA1BP2, ECD, ECH1, ECI2, ECPAS, ECT2, EDC3, EDC4, EDF1, EEF1A1, EEF1B2, EEF1D, EEF1E1, EEF1G, EEF2, EEFSEC, EFCAB5, EFR3A, EFTUD2, EHD2, EIF1AX, EIF1B, EIF2A, EIF2AK2, EIF2AK4, EIF2B1, EIF2B2, EIF2B3, EIF2B4, EIF2B5, EIF2D, EIF2S1, EIF2S2, EIF2S3, EIF3A, EIF3B, EIF3C, EIF3D, EIF3E, EIF3F, EIF3G, EIF3H, EIF3I, EIF3J, EIF3K, EIF3L, EIF3M, EIF4A1, EIF4A3, EIF4B, EIF4E, EIF4G1, EIF4G2, EIF4G3, EIF4H, EIF5, EIF5A, EIF5B, EIF6, ELAC2, ELAVL1, ELL, ELMO2, ELOA, ELOB, ELP1, ELP2, ELP3, ELP4, EMC1, EMC10, EMC2, EMC3, EMC4, EMC7, EMD, EMG1, ENAH, ENO1, EP400, EPPK1, EPRS1, ERAL1, ERBIN, ERC1, ERCC2, ERCC3, ERCC5, ERGIC1, ERP44, ESPL1, ESYT1, ESYT2, ETF1, EWSR1, EXOC1, EXOC2, EXOC3, EXOC4, EXOC5, EXOC6, EXOC6B, EXOC7, EXOC8, EXOSC10, EXOSC2, EXOSC3, EXOSC4, EXOSC5, EXOSC6, EXOSC7, EXOSC8, EXOSC9, EZR, FAF1, FAF2, FAM120A, FAM120C, FAM91A1, FANCI, FAR1, FARSA, FARSB, FASN, FAU, FBL, FBXO31, FDFT1, FEN1, FERMT2, FGF2, FH, FHL2, FHL3, FIBP, FIP1L1, FKBP15, FKBP3, FKBP4, FKBP8, FLAD1, FLG2, FLII, FLNA, FMNL3, FMR1, FN3KRP, FNBP4, FNTA, FOCAD, FRYL, FSCN1, FSD1, FTSJ3, FUBP1, FUS, FXR1, FXR2, G3BP1, G3BP2, G6PD, GALNT2, GANAB, GAPDH, GAPVD1, GART, GATAD2A, GATAD2B, GBF1, GCK, GCN1, GDA, GDI2, GEMIN2, GEMIN4, GEMIN5, GEMIN6, GFPT1, GIGYF2, GIT1, GIT2, GLG1, GLUD1, GMDS, GMNN, GMPS, GNAS, GNL1, GNL2, GNL3, GNL3L, GOLGA2, GOLGA4, GPATCH4, GPATCH8, GPI, GPKOW, GPN1, GPN3, GPX8, GRSF1, GRWD1, GSK3B, GSPT1, GSR, GSTM3, GSTP1, GTF2E1, GTF2E2, GTF2F1, GTF2F2, GTF2H1, GTF2H3, GTF2H4, GTF2I, GTF3C1, GTF3C3, GTF3C4, GTF3C5, GTPBP1, GTPBP10, GTPBP4, GTPBP6, H1-10, H1-2, H1-5, H2AC7, H3-4, H4C1, HACD3, HADHA, HADHB, HAGH, HAUS2, HAUS5, HAUS6, HBS1L, HCFC1, HDAC10, HDAC2, HDAC6, HDGF, HDGFL2, HDLBP, HEATR1, HECTD1, HELLS, HELZ, HERC1, HERC2, HEXIM1, HGH1, HJURP, HK2, HKDC1, HLA-A, HLTF, HMGB1, HMGCS1, HMGN5, HMMR, HNRNPA0, HNRNPA1, HNRNPA2B1, HNRNPA3, HNRNPAB, HNRNPC, HNRNPD, HNRNPDL, HNRNPF, HNRNPH1, HNRNPK, HNRNPL, HNRNPLL, HNRNPM, HNRNPR, HNRNPU, HNRNPUL1, HNRNPUL2, HPS6, HRNR, HSD17B10, HSD17B12, HSD17B4, HSP90AA1, HSP90AB1, HSP90B1, HSPA14, HSPA1A, HSPA4, HSPA4L, HSPA5, HSPA8, HSPA9, HSPB1, HSPB8, HSPD1, HSPE1, HSPH1, HTATSF1, HUWE1, IAH1, IARS1, IDE, IDH1, IFRD1, IFRD2, IGF2BP1, IGF2BP3, IGF2R, IGHMBP2, IK, IKBIP, ILF2, ILF3, ILK, IMMT, IMP4, IMPDH1, IMPDH2, INF2, INTS14, INTS2, INTS3, INTS4, INTS9, IPO4, IPO5, IPO7, IQGAP1, IQGAP3, IQSEC1, ISOC1, ISOC2, ISY1, JMJD6, JUP, KARS1, KAT7, KCTD3, KDM1A, KHDRBS1, KHSRP, KIF11, KIF14, KIF21A, KIF23, KIF2A, KIF2C, KIF4A, KIF5B, KIFC1, KLC1, KLHL13, KNOP1, KNSTRN, KPNA1, KPNA2, KPNA3, KPNA4, KPNB1, KRI1, KRR1, KTN1, LARP1, LARP4, LARP4B, LARP7, LARS1, LAS1L, LASP1, LBR, LDHA, LDHB, LGALS1, LGALS3BP, LIG3, LIMS1, LIN7A, LLPH, LMNA, LMNB1, LMO7, LONP1, LRP1, LRPPRC, LRRC47, LRRC59, LRRC8A, LRRFIP1, LSG1, LSM10, LSM12, LSM14B, LSM3, LSM4, LTN1, LTV1, LUC7L2, LUC7L3, LYAR, MAD2L1, MADD, MAGED2, MAGOHB, MAGT1, MAIP1, MAN1B1, MAP1B, MAP1S, MAP3K20, MAP4, MAP7, MAP7D1, MAP7D3, MAPRE1, MARCKS, MARCKSL1, MARK2, MARK3, MASTL, MAT2A, MAT2B, MATR3, MBD3, MCAT, MCCC2, MCM2, MCM3, MCM4, MCM5, MCM6, MCM7, MCMBP, MCRIP2, MCTS1, MDC1, MDH1, MDH2, MDN1, ME1, MED1, MED12, MED14, MED16, MED17, MED23, MED28, MED8, METAP1, METAP2, MICAL3, MICU2, MID1, MID1IP1, MIF, MISP, MKI67, MKLN1, MLKL, MLLT11, MMGT1, MMS19, MNAT1, MOCOS, MOGS, MON2, MORC2, MORF4L1, MORF4L2, MOV10, MPDZ, MPHOSPH10, MRE11, MRM1, MRM3, MRPL11, MRPL12, MRPL19, MRPL3, MRPL45, MRPL9, MRPS22, MRPS23, MRPS26, MRPS27, MRPS28, MRPS31, MRPS34, MRPS35, MRPS5, MRPS9, MRTO4, MSH2, MSH6, MTA1, MTA2, MTAP, MTCL1, MTCL2, MTDH, MTHFD1, MTHFD1L, MTHFD2, MTMR1, MTOR, MTPAP, MTREX, MYBBP1A, MYCBP2, MYH7B, MYH9, MYL12A, MYL6, MYO1B, MYO1C, MYO1E, MYO5A, MYO9B, MYOF, MZT2A, NAA10, NAA15, NAA30, NAA35, NACA, NAP1L1, NAP1L4, NARS1, NASP, NAT10, NBN, NBR1, NCAPD2, NCAPD3, NCAPG, NCAPG2, NCAPH, NCAPH2, NCBP1, NCDN, NCKAP1, NCLN, NDUFA13, NDUFA8, NDUFA9, NDUFS1, NDUFS2, NDUFS3, NEDD1, NEDD8, NELFA, NELFB, NELFCD, NELFE, NEMF, NF1, NFKB1, NFKB2, NFX1, NGDN, NIFK, NIPBL, NIPSNAP1, NKAP, NKRF, NMD3, NME2, NMT1, NOB1, NOC2L, NOC4L, NOL6, NOLC1, NOMO1, NONO, NOP14, NOP16, NOP2, NOP53, NOP56, NOP58, NOP9, NOPCHAP1, NOSIP, NPEPL1, NPLOC4, NPM1, NPM3, NQO1, NR3C1, NSA2, NSMCE3, NSUN2, NSUN5, NT5DC2, NUCKS1, NUCLEOLIN, NUDC, NUDCD1, NUDT21, NUFIP2, NUMA1, NUMBL, NUP107, NUP133, NUP153, NUP155, NUP160, NUP188, NUP37, NUP43, NUP85, NUP88, NUP93, NUP98, NUSAP1, NXF1, OGDH, OGFR, OGT, OLA1, OPA1, ORC2, ORC3, ORC5, OSBPL8, OSGEP, OXA1L, OXCT1, P3H3, P3H4, P4HA1, P4HA2, P4HB, PA2G4, PABPC1, PABPC4, PACSIN3, PAF1, PAFAH1B1, PAICS, PAIP1, PAIP2, PAK1IP1, PAK4, PALLD, PALS1, PANK4, PAPSS2, PARG, PARK7, PARN, PARP1, PARP2, PARVA, PARVB, PATL1, PCBP1, PCBP2, PCNA, PCYT1A, PDAP1, PDCD11, PDCD4, PDCD6, PDCD6IP, PDE4D, PDHA1, PDIA3, PDIA4, PDIA6, PDLIM7, PDRG1, PDS5A, PDS5B, PEBP1, PEF1, PEG10, PELO, PELP1, PES1, PFAS, PFDN2, PFDN6, PFKM, PFKP, PFN1, PFN2, PGAM5, PGD, PGK1, PHAX, PHB1, PHB2, PHF10, PHF3, PHF6, PHGDH, PIGT, PIH1D1, PIK3C2A, PIK3C3, PIK3R4, PIP, PKM, PKN2, PKP3, PLCB3, PLCB4, PLEC, PLK1, PLOD1, PLOD3, PLRG1, PLS3, PLXNA1, PNKP, PNN, PNO1, PNP, PNPLA6, PNPLA8, PNPT1, POLA1, POLA2, POLD1, POLDIP2, POLE, POLR1A, POLR1B, POLR1C, POLR1D, POLR1E, POLR1F, POLR1G, POLR2A, POLR2B, POLR2C, POLR2E, POLR2H, POLR3A, POLR3B, POLRMT, POP1, POP4, PPA1, PPAN, PPFIA1, PPHLN1, PPIA, PPIB, PPIE, PPIL2, PPIL4, PPM1G, PPP1CA, PPP1R10, PPP1R12A, PPP1R12C, PPP2CA, PPP2R1A, PPP2R2A, PPP2R5E, PPP4R1, PPP6C, PPP6R1, PPP6R2, PPP6R3, PQBP1, PRC1, PRDX1, PRDX2, PRDX4, PRDX6, PREB, PRIM1, PRIM2, PRKACA, PRKAR1A, PRKCSH, PRKDC, PRKRA, PRMT1, PRMT3, PRMT5, PRORP, PRP4K, PRPF19, PRPF31, PRPF38B, PRPF4, PRPF40A, PRPF6, PRPF8, PRPS2, PRPSAP2, PRRC2A, PRRC2B, PRRC2C, PRSS1, PSAT1, PSIP1, PSMA1, PSMA2, PSMA4, PSMA5, PSMA6, PSMA7, PSMB1, PSMB2, PSMB3, PSMB4, PSMB5, PSMB6, PSMC1, PSMC2, PSMC3, PSMC4, PSMC5, PSMC6, PSMD1, PSMD14, PSMD2, PSMD3, PSMD4, PSMD5, PSMD7, PSMD9, PSME1, PSME2, PSME3, PSPC1, PTBP1, PTCD3, PTDSS1, PTGES3, PTMA, PTMS, PUF60, PUM1, PUM3, PURA, PURB, PWP1, PWP2, PYCR1, PYCR2, PYGL, PYM1, QTRT1, RAB1A, RAB3GAP1, RAB3GAP2, RABL6, RACGAP1, RACK1, RAD21, RAD23B, RAD50, RAE1, RALGAPA1, RALGAPB, RALY, RAN, RANBP2, RANBP6, RANBP9, RANGAP1, RAPH1, RARS1, RASAL2, RAVER1, RBBP7, RBM10, RBM14, RBM15, RBM19, RBM25, RBM26, RBM27, RBM28, RBM3, RBM34, RBM39, RBM4, RBM42, RBM8A, RBMX, RCC1, RCC2, RCN1, RCN2, RCOR1, RECQL, RELA, RER1, REXO4, RFC1, RFC2, RFC3, RFC4, RFC5, RGN, RICTOR, RIOK1, RIOK2, RIOK3, RIOX1, RIOX2, RNF123, RNF20, RNH1, RNPS1, RO60, RPA1, RPA2, RPAP3, RPF2, RPL10, RPL10A, RPL11, RPL12, RPL13, RPL13A, RPL14, RPL15, RPL17, RPL18, RPL18A, RPL19, RPL21, RPL22, RPL22L1, RPL23, RPL23A, RPL24, RPL26, RPL27, RPL27A, RPL28, RPL29, RPL3, RPL30, RPL31, RPL32, RPL34, RPL35, RPL35A, RPL36, RPL36AL, RPL37A, RPL38, RPL4, RPL5, RPL6, RPL7, RPL7A, RPL8, RPL9, RPLP0, RPLP1, RPLP2, RPN1, RPN2, RPP14, RPP30, RPP38, RPP40, RPS10, RPS11, RPS12, RPS13, RPS14, RPS15, RPS15A, RPS16, RPS17, RPS18, RPS19, RPS2, RPS20, RPS21, RPS23, RPS24, RPS25, RPS26, RPS27, RPS27A, RPS28, RPS29, RPS3, RPS3A, RPS4X, RPS5, RPS6, RPS7, RPS8, RPS9, RPSA, RPTOR, RPUSD3, RRBP1, RRM1, RRM2, RRP12, RRP15, RRP1B, RRP7A, RRP8, RRP9, RRS1, RSL1D1, RSU1, RTCB, RTF1, RTN4, RTRAF, RTTN, RUVBL1, RUVBL2, S100A10, S100A11, S100A4, S100A9, SACK1D, SACM1L, SACS, SAFB, SAMD9, SAMHD1, SAP18, SARS2, SART1, SART3, SBDS, SBF1, SBNO1, SCAF11, SCAF8, SCCPDH, SCFD1, SCO2, SCRIB, SCYL1, SDAD1, SDCBP, SEC13, SEC16A, SEC23A, SEC24A, SEC24C, SEC31A, SEC61A1, SEC61B, SEC63, SEH1L, SEMA3C, SERBP1, SERPINB12, SERPINH1, SET, SF1, SF3A1, SF3A2, SF3A3, SF3B1, SF3B2, SF3B3, SF3B4, SF3B6, SFPQ, SGPL1, SH3BP4, SH3GLB2, SHCBP1, SHKBP1, SHMT2, SHOC2, SKIC2, SKIC3, SKIC8, SKP1, SLAIN2, SLC16A1, SLC16A3, SLC1A5, SLC25A1, SLC25A10, SLC25A11, SLC25A13, SLC25A17, SLC25A22, SLC25A3, SLC25A5, SLC39A7, SLC3A2, SLC7A11, SLC7A5, SLIRP, SMAP1, SMARCA1, SMARCA4, SMARCA5, SMARCB1, SMARCC1, SMARCD1, SMARCE1, SMC1A, SMC2, SMC3, SMC4, SMCHD1, SMG1, SMG8, SMG9, SMN1, SMU1, SND1, SNRNP200, SNRNP40, SNRNP70, SNRPA, SNRPA1, SNRPB, SNRPB2, SNRPD1, SNRPD2, SNRPD3, SNRPE, SNRPF, SNU13, SNW1, SNX2, SOAT1, SPAG5, SPAST, SPATS2, SPATS2L, SPCS3, SPECC1L, SPNS1, SPOUT1, SPTAN1, SPTBN1, SPTLC1, SQSTM1, SREK1, SRFBP1, SRGAP1, SRP14, SRP19, SRP54, SRP68, SRP72, SRP9, SRPK1, SRPK2, SRPRA, SRPRB, SRRM1, SRRM2, SRRT, SRSF1, SRSF10, SRSF11, SRSF2, SRSF3, SRSF5, SRSF6, SRSF7, SRSF9, SSB, SSBP1, SSR1, SSR4, SSRP1, ST13, STAG2, STAT1, STAT3, STAU1, STAU2, STIP1, STOM, STOML2, STRAP, STT3B, STUB1, SUB1, SUMO2, SUPT16H, SUPT5H, SUPT6H, SUPV3L1, SURF6, SYDE1, SYNCRIP, TAGLN2, TANC2, TAOK1, TAOK3, TARBP1, TARBP2, TARDBP, TARS1, TBC1D10B, TBL2, TBL3, TCAF1, TCERG1, TCF25, TCOF1, TCP1, TDRD3, TECR, TELO2, TFB1M, TFB2M, TFRC, THBS1, THEM6, THOC1, THOC2, THOC5, THOC6, THRAP3, TIMM23B, TIMM50, TJP1, TK1, TKT, TLN1, TMA16, TMCO1, TMEM109, TMEM126A, TMEM214, TMEM33, TMPO, TNIK, TNPO1, TNRC6A, TNRC6B, TOE1, TOMM34, TOP1, TOP2A, TOP3B, TOR1AIP1, TP53RK, TPI1, TPM4, TPP2, TRA2B, TRAM1, TRIM25, TRIM26, TRIM28, TRIM3, TRIM32, TRIM56, TRIO, TRIOBP, TRIP12, TRIP4, TRIR, TRMT1, TRMT10C, TRMT112, TRMT1L, TRMT6, TRMT61A, TRRAP, TSG101, TSLIG3A, TSLIG3B, TSPYL1, TSR1, TTI1, TTLL12, TUBA4A, TUBB, TUBG1, TUBGCP2, TUBGCP3, TUBGCP4, TUFM, TWF1, TXLNA, TXLNG, TXN, TXNDC11, TXNDC5, TXNL1, U2AF1, U2AF2, U2SURP, UACA, UBA1, UBA2, UBAC1, UBAP2, UBAP2L, UBE2M, UBE2S, UBE2V1, UBR4, UBR5, UBTF, UFD1, UFL1, UGGT1, UGGT2, UGP2, UHRF1, UNC45A, UPF1, UPF2, UPF3B, UQCRC2, URI1, USP10, USP11, USP14, USP34, USP39, USP5, USP7, USP9X, UTP18, UTP20, UTP3, VAPA, VAPB, VARS1, VASP, VBP1, VCL, VCP, VDAC1, VDAC2, VIM, VIPAS39, VPS16, VPS18, VPS28, VPS33B, VPS35, VPS37B, VPS50, VPS51, VPS52, VPS53, WARS1, WARS2, WASF1, WASF2, WASHC2A, WASHC4, WASHC5, WBP11, WDHD1, WDR1, WDR11, WDR12, WDR18, WDR26, WDR3, WDR36, WDR5, WDR6, WDR62, WDR75, WDR77, WDR82, WIZ, WRNIP1, WTAP, XAB2, XPO1, XPO5, XPOT, XRCC1, XRCC5, XRCC6, XRN1, XRN2, YARS1, YARS2, YBX1, YBX3, YME1L1, YTHDC2, YTHDF1, YTHDF2, YTHDF3, YWHAZ, ZBED1, ZBTB11, ZC3H15, ZC3H18, ZC3H4, ZC3H7A, ZC3H7B, ZC3HAV1, ZCCHC8, ZFC3H1, ZFR, ZNF207, ZNF598, ZNF622, ZNF706, ZNFX1, ZRANB2, ZYX
